Paper: PMC7917113
Source: Rummagene, which extracts columns of genes from supplementary tables. Genes are given as human symbols even where the study used another organism, and not in the table's order.

Column: fimmu-11-608485.nxml--Target
Caption: expressed primarily on hematopoietic malignancies (n=390), many solid tumor CARs were also evaluated (n=156, **Table 2B**)  Single targets for CAR therapies in solid tumor indicationsMesothelinGD2EGFRHER2GPC3CEAMUC1PSMAEpCAMIL13Rα2NKG2DLCLD18ROBO1B7-H3c-MetCD147PD-L1PSCARORAFPCD171CD20CD70ChlorotoxinEphA2FAPFolate receptorGP100LeYLMPMUC16VEGFR2
Genes (18): MET PDLIM7 ROBO1 EGFR CD70 AFP MUC1 MUC16 CD274 FOLH1 L1CAM KDR CD276 PSCA ERBB2 BSG GPC3 FAP
